Source: Rummagene, which extracts columns of genes from supplementary tables. Genes are given as human symbols even where the study used another organism, and not in the table's order.

Genes (110): ABAT, ABCB10, ACHE, ACSM3, ADD2, AHSP, AKAP19, ALAD, ANK1, ANKRD9, APOBEC3C, ASIC4, ATP1B2, BEX1, C11orf21, CA2, CHPT1, CPED1, CPOX, CR1L, CTSE, DHFR, DHRS13, ELL2, EPB42, EPOR, ERMAP, ESPN, GATA1, GATA5, GCAT, GDF15, GFI1B, GNG2, GRAP2, GYPA, GYPB, GYPE, HBE1, HBQ1, HBZ, HEMGN, HMBS, ICAM4, IL40, IQGAP2, KEL, KLF1, MAP1A, MAPKAPK3, MAPRE3, MRC2, MT1E, MT1F, MT1G, MT1H, MT1M, MT1X, MTHFD2, MTURN, MYL4, MYT1, NFE2, NT5DC4, OSBP2, PIM2, PITX1, PKLR, PLEK2, PMM1, PNPLA4, PPP1R14C, PTGS1, RAP1GAP, RFESD, RGS10, RHAG, RHD, RIPOR3, SCPEP1, SIAH2, SLC22A4, SLC30A10, SLC38A5, SLC39A8, SLC4A1, SLC6A9, SMIM1, SMIM5, SNX22, SOD3, SPECC1, SPINT2, SPTA1, SPTB, SSX2IP, ST6GALNAC1, ST8SIA1, TESC, TF, TFR2, TLCD4, TMOD1, TMSB15A, TSPAN17, TSPAN32, TUBB1, UBAC1, XK, YPEL4
Column: EMS211310-supplement-Table_S1.xlsx-C3-Primitive_erythrocyte

Genes (585): A4GALT, ABCA3, ABCA4, ABCC10, ABHD2, ACAD10, ACAP3, ACKR2, ACYP2, ADA2, ADAM19, ADAM22, ADAM9, ADAMTS12, ADAMTS6, ADIRF, ADK, ADNP2, AGA, AGAP1, AHI1, AK4, AKR1C1, AKR1C2, AKR1C3, ALDH1A2, ALDH3A2, ALPK3, AMN1, ANGPT2, ANGPTL2, ANK2, ANKH, ANKRD6, ANO10, ANPEP, AOPEP, APBA2, APOE, ARHGAP10, ARHGAP42, ARID5A, ARID5B, ARL15, ASGR1, ASPH, ATP10D, ATP11C, B3GALT4, B3GNT5, B3GNT8, B9D1, BAMBI, BBIP1, BCHE, BCL7A, BCR, BEND5, BHMT, BHMT2, BIK, BMX, BRSK1, BSCL2, C12orf75, C14orf132, C15orf61, C17orf58, C1QTNF2, C1orf198, C20orf204, C2CD4C, CABIN1, CALHM2, CAMK1, CAMK2D, CARS1, CASK, CASP6, CBFA2T3, CCDC102B, CCDC126, CCDC141, CCDC3, CCDC80, CCL21, CCNJ, CDC42EP5, CEACAM1, CELSR1, CEP15, CEP85L, CFI, CHRDL1, CIART, CLASP2, CLDN11, CLIC2, CLIP3, CNST, COG6, COL4A5, COL5A2, COL9A3, COLEC12, COMMD3, COQ10A, COQ2, COQ8A, CPE, CPT1A, CRAT, CRIP1, CROT, CTTNBP2, CTXN1, CXXC5, CYB561D2, CYP27A1, CYP39A1, DAPK1, DBNDD1, DBNDD2, DBR1, DDX10, DDX3Y, DIXDC1, DKK3, DLG1, DNAJC16, DNASE2, DOC2B, DOP1B, DPP4, DPP7, DSEL, DTX1, DTX3, DUSP2, DUSP5, DYNC2LI1, EBF1, EDDM13, EDNRB, EIF4EBP3, EML3, ENOX1, ENTPD6, ENTREP1, EPB41L3, EPS8L1, ETV2, EXOSC7, F8, F8A3, FAHD2B, FAM110B, FAM117A, FAM131A, FAM171B, FAM221A, FAM222B, FAM3C, FBXO17, FBXO34, FBXO44, FGR, FHDC1, FHIT, FILIP1, FILIP1L, FKBP1B, FLNC, FLRT2, FLRT3, FOXC2, FOXO1, FOXP2, FZD10, FZD6, GAA, GAB1, GALC, GALNS, GALNT1, GALNT11, GALNT2, GBE1, GCNT2, GDF10, GJD3, GLIS3, GLRX, GLS, GNB5, GPAT2, GPER1, GRAMD2B, GRAMD4, GREB1, GSPT2, GSTM3, GUCY1A1, H4C11, H4C12, HACD2, HCLS1, HDIP1, HEPH, HES4, HGF, HLA-F, HOXA7, HOXB4, HOXD3, HOXD8, HOXD9, HS3ST1, HS6ST1, HSBP1L1, HSD3B7, HSDL2, HSPA2, HVCN1, HYAL3, ICE2, IDE, IDS, IER3, IFI6, IFT122, IFT57, IGF1, IGHMBP2, IGSF3, IGSF8, IL1R1, IRF2BPL, IRX3, ITGA9, ITGAV, ITGB4, ITGB8, ITPR1, JARID2, KANK2, KBTBD11, KCNN3, KDELR3, KHDRBS3, KIF16B, KIF21A, KIZ, KLF12, KLHL23, KLHL4, L3MBTL3, LACTB2, LAMA5, LAPTM4B, LDOC1, LGALS3, LGALS7, LGALS7B, LMBR1L, LPIN1, LRP11, LRRC61, LRRC70, LRRN2, LRRN4CL, LTBP1, LTBP4, LY6L, LY96, LYPD3, LYPD6, LYRM1, LYSMD2, MAGED4, MAGED4B, MAPK13, MAPK7, MAPRE3, MARK1, MBOAT1, MBP, MCUB, MEDAG, MEST, MET, MFAP4, MGST1, MICU3, MID1, MIF4GD, MIGA1, MITF, MLYCD, MMP16, MOB3B, MPP7, MRAS, MRGPRF, MSMP, MTFMT, MVP, MXRA8, MYEF2, MYO5C, MZF1, NAAA, NALCN, NAPG, NAV2, NBAS, NBEAL2, NBL1, NDUFAF5, NEO1, NEXN, NFATC1, NFATC2, NFX1, NHERF1, NICOL1, NINL, NIT2, NLGN4X, NLGN4Y, NLRC5, NMD3, NMNAT2, NOL3, NPC1, NPPC, NPY1R, NR1H3, NRGN, NTN1, NTS, NUPR1, OAF, OLFML1, ORAI3, OSBPL1A, OSTM1, OTULINL, OXCT1, P2RX4, PAIP2B, PAK3, PAQR8, PARD3, PARD6G, PBXIP1, PCCA, PCLO, PDE1A, PDE4D, PDE6G, PDE7B, PDGFA, PDGFD, PDLIM1, PDLIM3, PDLIM4, PDPN, PEG10, PELI2, PERP, PGAP4, PGM5, PHETA2, PHLDB3, PIGP, PIK3C2G, PIP5K1C, PITPNM1, PKHD1L1, PLAC9, PLBD2, PLCD1, PLEKHA4, PLOD2, PLPP1, PLPP5, PLSCR3, PLXNB1, POC5, PODXL2, POF1B, POLB, PORCN, PPARG, PPFIA3, PPL, PPP1R9A, PPP3CC, PRICKLE1, PRKAA2, PRKAG2, PRKCZ, PROX1, PRXL2C, PSEN2, PTGR3, PTPN14, PTPN3, PTPRE, PTPRF, PTPRK, PTPRS, PWP2, PWWP2B, R3HDM2, RAB11FIP1, RAB3IL1, RAB6B, RABGAP1, RADIL, RAI2, RANBP9, RAPGEF4, RASAL3, RASD1, RASGRP2, RASSF4, RASSF8, RCAN1, RCBTB1, REEP1, RGL1, RHBDD3, RHOBTB1, RHPN1, RINL, RIOX1, RNASE4, RPRD1A, RTTN, RUFY1, RUVBL1, S100A4, S100P, SBSPON, SCARA3, SCG3, SCN3A, SCPEP1, SDC3, SDC4, SEC14L2, SEMA3A, SEMA3D, SEMA4D, SERINC2, SERINC5, SESTD1, SETD9, SFXN3, SGCE, SGIP1, SGK3, SIAE, SLC12A7, SLC16A7, SLC22A23, SLC2A6, SLC35A5, SLC35B4, SLC37A1, SLC38A1, SLC38A4, SLC41A1, SLC43A3, SLC44A3, SLC48A1, SLC5A3, SLC6A6, SLC7A1, SLPI, SNX25, SOCS2, SOCS6, SPATA6L, SPIN2B, SPIN4, SPOCK3, SPPL2B, SPR, SQOR, SRD5A3, SRGAP3, SRPK1, ST6GALNAC3, ST7, STARD10, STARD9, STPG1, STRADA, STRN, SULF2, SUN2, SV2C, SWAP70, SYNE1, SYNM, SYNPO, SYS1, TANC2, TARS3, TBC1D4, TBC1D8, TBC1D9, TBX1, TBXA2R, TCTN3, TEX2, TFEB, TFF3, THBS3, TIPE3, TM7SF2, TMC6, TMEFF1, TMEM102, TMEM117, TMEM120A, TMEM140, TMEM33, TMEM38B, TMEM45A, TMOD2, TMTC1, TMTC4, TNFAIP2, TNFRSF11A, TNFRSF4, TOP2A, TPBG, TPCN1, TPD52, TPD52L1, TRIM47, TRIP6, TRMT9B, TSHZ1, TSHZ2, TSLIG3A, TTC8, TTN, TUBB2B, TUBB3, TULP4, TXNRD2, UBE2E2, UCHL1, UNC119, UNC5B, UNC93B1, URI1, USP13, VANGL1, VKORC1L1, VPS39, WDSUB1, WSB2, ZC3H8, ZDHHC1, ZDHHC17, ZDHHC24, ZIC2, ZMYND8, ZNF107, ZNF195, ZNF211, ZNF385A, ZNF480, ZNF568, ZNF680, ZNF737, ZNF790, ZSCAN16, ZSCAN2
Column: EMS211310-supplement-Table_S1.xlsx-C3-SCG3_lymphatic_endothelial

Genes (83): ACKR1, ACKR3, ADAMTS6, ADGRG6, ALCAM, APOL1, ASAP3, ASRGL1, ASS1, ATP2A3, C7, CCDC69, CD82, CDC42EP3, CDH11, CHODL, COL3A1, COL9A3, CPE, CYP1B1, DHH, DLL1, DNM3, DUSP23, ECRG4, EHBP1L1, ENTPD1, EVA1C, FAM124A, FBLN2, FBN1, FILIP1L, GFOD1, HAS2, HDAC9, HLA-DRB1, HMCN1, HMGCLL1, HSPA2, IL11RA, IL1R1, ITGB4, LFNG, LHX6, LRATD2, LTBP3, LTC4S, LYPD2, LYST, MALL, MAP2, MGP, MMP28, MYOF, NALF1, NPNT, NUAK1, PALLD, PLAC9, PLVAP, PLXDC2, PTGDS, PTGIS, RARRES1, RBP5, S1PR4, SCUBE3, SELP, SEMA3F, SERPINE2, SLCO2A1, SORBS2, SPINK5, SRGN, SULT1E1, SYT15, TLL1, TMEM273, TSLP, VCAM1, VEGFC, WFDC1, XAF1
Column: EMS211310-supplement-Table_S1.xlsx-C3-Venous_endo

Genes (47): APLP2, BCL2A1, BCL2L1, BCL2L11, CD72, CD82, CRTAM, DOT1L, EGR2, FABP5, FAM3C, FCRL3, FEZ1, GFOD1, HAVCR2, HYOU1, ICAM1, IRF8, LIM2, MAP1LC3A, MRTO4, NDFIP2, NEK6, NME1, PHLDA1, PIM3, PNO1, PRR5L, PUS1, RAMP1, RNF19A, RRP9, RRS1, SFXN4, SLAMF7, SNX8, SPATA13, STARD4, STX11, TIMM8A, TMEM120A, TNFRSF18, TNFRSF4, TNFRSF9, TRAF1, TSPAN17, UCK2
Column: EMS211310-supplement-Table_S1.xlsx-C4-Activated_NK

Genes (18): ADGRG1, CX3CR1, FCRL6, FGFBP2, GNLY, GZMB, GZMH, KIR2DL1, KIR2DL3, KIR3DL1, LAIR2, MYOM2, PRSS23, RAP1GAP2, RASSF4, S1PR5, SPON2, ZEB2
Column: EMS211310-supplement-Table_S1.xlsx-C4-CD16_NK

Genes (32): ACTN1, ARMH1, BACH2, CCR7, CD4, CD40LG, CD5, CD6, CHI3L2, CSGALNACT1, CTSL, EPHX2, FCGRT, FHIT, FKBP5, GPR183, ICOS, IL6ST, INPP4B, LIMS2, LRRN3, MAL, PASK, RAB25, RCAN3, SERINC5, SIT1, SOCS3, SUSD3, THEMIS, TMEM204, TRAT1
Column: EMS211310-supplement-Table_S1.xlsx-C4-CD4_T

Genes (6): CCL3L1, CXCR6, GZMK, KRT86, PDLIM1, TOX2
Column: EMS211310-supplement-Table_S1.xlsx-C4-CD56bright_NK

Genes (47): A1BG, ACTN1, ARMH1, BACH2, CCR7, CD248, CD5, CD79A, CD8B, CHI3L2, CLEC11A, CPNE2, DBN1, FAM117B, FBLN2, GBP1, IGFBP2, JUP, LDLRAP1, LIMS2, LRRN3, LYPD3, MAL, MEOX1, NELL2, NPDC1, NT5E, PAK1, PASK, PCNT, PECAM1, PRKAR1B, RCAN3, S100B, SERINC5, SERPINF1, SGK1, SIRPG, SIT1, SPINT2, SREBF1, STMN3, THEMIS, TMEM204, TOB1, TRABD2A, YBX3
Column: EMS211310-supplement-Table_S1.xlsx-C4-CD8_T

Genes (683): ABHD10, ABHD11, ABHD3, ACAD9, ACAT2, ACD, ACOT7, ACTL6A, ACYP1, AHI1, AKIP1, AKT1, ALYREF, ANKRD36, ANKRD36C, ANLN, AP1S1, APEX2, APOBEC3B, ARHGAP11A, ARHGAP33, ARHGEF39, ARL6IP1, ARL6IP6, ARMC1, ASF1B, ASPM, ASRGL1, ATAD2, ATAD3A, ATAD5, ATG16L2, ATP1B3, ATP23, ATP2A2, AURKA, AURKB, BAG2, BARD1, BAZ1B, BCAP29, BCL2L12, BIRC5, BLM, BLVRA, BLVRB, BORA, BRCA1, BRCA2, BRI3BP, BTG3, BUB1, BUB1B, BUD13, C17orf58, C1orf35, C21orf58, C4orf46, CASP8AP2, CBFB, CBX5, CCDC14, CCDC18, CCDC28B, CCDC34, CCDC82, CCDC88A, CCNA2, CCNB1, CCNB2, CCNE1, CCNE2, CCNF, CCNJL, CCP110, CDC20, CDC23, CDC27, CDC45, CDC6, CDC7, CDCA2, CDCA3, CDCA4, CDCA5, CDCA7, CDCA7L, CDCA8, CDK1, CDK16, CDK19, CDK2, CDK5RAP2, CDKN1A, CDKN2C, CDKN3, CDT1, CEBPG, CENPA, CENPE, CENPF, CENPH, CENPK, CENPL, CENPM, CENPN, CENPO, CENPP, CENPQ, CENPU, CENPW, CEP152, CEP192, CEP295, CEP43, CEP55, CEP57L1, CEP78, CEP85, CETN3, CFAP20, CGAS, CHAF1A, CHAF1B, CHAMP1, CHEK1, CHEK2, CHRAC1, CHST2, CHTF18, CIDEB, CIP2A, CKAP2, CKAP2L, CKAP5, CKS1B, CLN6, CLSPN, CMC2, CNTLN, CNTROB, COMMD4, CPAP, CPSF3, CPSF4, CPXM1, CRTAP, CTBP1, CTBP2, CTCF, CTDSPL2, CTNNAL1, CTNNBIP1, CTPS1, CX3CR1, CXXC1, DAB2, DARS2, DBF4, DCAF15, DDB2, DDX11, DEPDC1, DEPDC1B, DERA, DHFR, DIAPH3, DLGAP5, DNA2, DNAJC9, DONSON, DPM2, DSCC1, DSN1, DTL, DTYMK, DYNC2I2, E2F1, E2F2, E2F3, E2F7, E2F8, EBP, ECT2, EED, EMC9, EME1, ENOSF1, ESCO2, EXO1, EXOSC10, EXOSC3, EXOSC8, EXOSC9, EZH2, FABP5, FAF1, FAM111A, FAM111B, FAM76B, FANCA, FANCD2, FANCG, FANCI, FANCL, FAR1, FBXL6, FBXO4, FBXO5, FEN1, FHOD1, FIRRM, FMR1, FN3KRP, FOXM1, FOXRED1, FUZ, G2E3, GALE, GATAD2A, GGH, GINS1, GINS2, GINS3, GINS4, GLO1, GMNN, GMPPB, GMPS, GNGT2, GNL1, GON7, GPANK1, GPN3, GSS, GSTM1, GTSE1, GUCD1, GUSB, H1-1, H1-5, H2AC11, H2AC12, H2AC13, H2AC14, H2AC15, H2AC16, H2AC17, H2AC20, H2AC21, H2AC4, H2AC8, H2BC11, H2BC13, H2BC15, H2BC18, H2BC3, H2BC9, H3C10, H3C12, H3C14, H3C15, H3C2, H3C3, H3C7, H3C8, H4C1, H4C11, H4C12, H4C13, H4C14, H4C15, H4C4, H4C6, H4C8, HACL2, HADH, HAT1, HAUS1, HAUS2, HAUS4, HAUS5, HAUS6, HAUS8, HCFC1R1, HDGF, HDGFL3, HELLS, HIRIP3, HJURP, HLTF, HMGB3, HMGCS1, HMGXB4, HMMR, HPF1, HSPA13, HTRA2, ICMT, IFI27L1, IL12RB2, INCENP, ITGB3BP, JADE1, JMJD4, JPT2, KAT5, KEAP1, KIF11, KIF14, KIF15, KIF18A, KIF18B, KIF20A, KIF20B, KIF22, KIF23, KIF2C, KIF4A, KIFC1, KIR2DL1, KIR3DL1, KLRC2, KLRK1, KMT5A, KNL1, KNSTRN, KNTC1, KPNA2, LGALS1, LIG1, LIN52, LIN54, LIN9, LMF2, LMNB1, LMNB2, LRR1, LRRC40, LRRC42, LRRC45, LRRC59, LRRCC1, MAD2L1, MAD2L2, MAGOHB, MAP3K20, MASTL, MCM10, MCM2, MCM3, MCM4, MCM5, MCM6, MCM7, MCM8, MCMBP, MCUR1, MED7, MELK, METTL4, MFGE8, MGME1, MGST3, MICB, MIS12, MIS18A, MIS18BP1, MKI67, MLC1, MLH1, MMAB, MMUT, MND1, MPC1, MPHOSPH9, MPST, MRPL55, MSH2, MSH6, MTFR2, MTG2, MTHFD1, MTHFD2, MTRFR, MUTYH, MXD3, MYBL2, MZT1, NAA50, NABP2, NCAPD2, NCAPD3, NCAPG, NCAPG2, NCAPH, NCAPH2, NDC1, NDC80, NEIL3, NEMP1, NFATC2IP, NFYB, NIT1, NQO2, NRM, NSD2, NSL1, NTAN1, NUDT1, NUDT15, NUF2, NUP107, NUP37, NUP50, NUP85, NUSAP1, OIP5, ORC1, ORC3, ORC6, OTULINL, OXCT1, PANK2, PAQR4, PARP16, PARP2, PBK, PCLAF, PCNA, PCNT, PDLIM1, PDLIM7, PDS5B, PDZD11, PGP, PHF19, PHGDH, PHTF1, PIDD1, PIGX, PIMREG, PKMYT1, PLK1, PMM1, PMVK, POC1A, POGLUT3, POLA1, POLA2, POLD1, POLD3, POLE, POLE2, POLH, POLQ, POP4, POP7, POU2F1, PPCDC, PPIF, PPM1D, PPP5C, PRADC1, PRC1, PRDX4, PRIM1, PRIM2, PRIMPOL, PRPS1, PRPS2, PRPSAP1, PSMC3IP, PSMD14, PSMG1, PSMG3, PSRC1, PTBP2, PTPN18, PTTG1, PUSL1, PXMP2, RAB27A, RACGAP1, RAD1, RAD18, RAD51AP1, RAD51C, RAD51D, RAD54B, RAD54L, RAD9A, RANBP9, RANGAP1, RBBP8, RBL1, RBM14, RBM15, RCC1, RCC2, RCCD1, RDX, RECQL4, REEP4, RELT, REXO5, RFC2, RFC3, RFC4, RFC5, RFWD3, RHEBL1, RHNO1, RIF1, RMI1, RMI2, RNASEH2A, RNF168, RNF26, RPL39L, RRM1, RRM2, RUSC1, RUVBL2, SAAL1, SAC3D1, SACK1D, SAMD1, SAR1A, SASS6, SAXO6, SCCPDH, SCMH1, SEPHS1, SEPTIN11, SESTD1, SFMBT1, SFR1, SGO1, SGO2, SH3GLB2, SHCBP1, SHMT1, SIMC1, SKA1, SKA2, SKA3, SKP2, SLC1A4, SLC1A5, SLC25A1, SLC25A16, SLC25A25, SLC25A40, SLC27A3, SLC29A1, SLC2A4RG, SLC43A1, SLC43A3, SLC71A2, SLF1, SLFN13, SMC2, SMC6, SMCO4, SMIM13, SMPD4, SNRNP25, SNTB2, SP2, SPAG5, SPATA33, SPATS2, SPC24, SPC25, SPDL1, SPTSSA, SQLE, SRGAP2B, ST3GAL4, STIL, STRADA, STX11, SUV39H1, SUZ12, SVIP, SYK, SYNE2, TACC3, TAF1B, TBL3, TCEAL3, TCF19, TCF3, TCHP, TDP1, TEDC1, TEDC2, TEX30, TFDP1, THAP7, THEM6, THOC1, THOP1, TIFA, TIMELESS, TIMM10, TIMM21, TIPIN, TK1, TLNRD1, TM7SF3, TMEM106C, TMEM107, TMEM18, TMEM209, TMEM97, TNPO3, TOE1, TOP2A, TOPBP1, TOR2A, TOR3A, TP53I13, TPGS2, TPRKB, TPX2, TRAF2, TRAIP, TRIM24, TRIM28, TRIP13, TRNAU1AP, TROAP, TSPAN4, TTF2, TTK, TUBG1, TUBGCP3, TYMS, UBALD2, UBE2C, UBE2M, UBE2S, UBE2T, UBL4A, UBR7, UBXN11, UBXN2A, UCK2, UEVLD, UHRF1, USP1, USP14, USP37, USP39, USP48, VANGL1, VPS26A, VRK1, WDHD1, WDR5, WDR54, WDR62, WDR76, WEE1, WRAP53, WWOX, XPO1, XRCC1, YEATS4, ZDHHC12, ZDHHC4, ZGRF1, ZNF346, ZNF367, ZNF574, ZNF672, ZNF738, ZNF85, ZW10, ZWILCH, ZWINT
Column: EMS211310-supplement-Table_S1.xlsx-C4-Cycling_NK

Genes (927): A1BG, AAAS, AARS1, ABHD12, ABI2, ACAD9, ACAT2, ACD, ACOT7, ACTL6A, ACTN1, ACYP1, ADK, ADPRM, AFG2A, AGPAT3, AHCY, AHCYL1, AIDA, AIG1, ALDH16A1, ALDH7A1, ALMS1, ALYREF, ANAPC15, ANKMY1, ANKRD26, ANKRD36, ANKRD36B, ANKRD36C, ANKRD54, ANLN, ANXA5, AP1B1, AP1S1, AP3M2, APOLD1, APOO, ARHGAP11A, ARHGAP33, ARHGEF39, ARID2, ARL17A, ARL4D, ARL6IP1, ARL6IP6, ARMC1, ARMH1, ASF1A, ASF1B, ASH2L, ASPM, ASRGL1, ATAD2, ATAD5, ATP1B3, ATP6V0E2, ATRIP, ATXN3, AURKA, AURKB, AUTS2, BACH2, BAG2, BAG3, BAG4, BARD1, BAZ1B, BCL11A, BCL11B, BCL2L12, BCL7A, BCOR, BDH1, BICD2, BICDL1, BIRC5, BLM, BOLA3, BORA, BRAP, BRCA1, BRCA2, BRCC3, BRD8, BRIP1, BUB1, BUB1B, BUD13, C1orf35, C20orf96, C21orf58, C4orf33, C4orf46, C5orf34, C8orf88, CALHM6, CAMK2G, CAPG, CASP2, CASP6, CASP8AP2, CBFB, CBX1, CBX5, CCDC14, CCDC15, CCDC18, CCDC34, CCDC82, CCDC88A, CCHCR1, CCNA2, CCNB1, CCNB2, CCNE1, CCNE2, CCNF, CCNG1, CCNG2, CCP110, CD200R1, CD248, CD28, CD4, CD40LG, CD5, CD6, CD8B, CDC20, CDC25C, CDC27, CDC45, CDC5L, CDC6, CDCA2, CDCA3, CDCA4, CDCA5, CDCA7, CDCA7L, CDCA8, CDK1, CDK19, CDK2, CDK5RAP2, CDKN2C, CDKN3, CDT1, CDV3, CENPA, CENPE, CENPF, CENPH, CENPK, CENPL, CENPM, CENPN, CENPO, CENPP, CENPQ, CENPT, CENPU, CENPW, CEP120, CEP131, CEP135, CEP152, CEP192, CEP295, CEP43, CEP55, CEP57L1, CEP63, CEP85, CERS6, CFAP20, CFAP68, CHAF1A, CHAF1B, CHAMP1, CHD1L, CHD7, CHEK1, CHEK2, CHI3L2, CHMP4B, CHRAC1, CHTF18, CIP2A, CISH, CIT, CKAP2, CKAP2L, CKAP5, CKS1B, CLN6, CLSPN, CMC2, CMPK2, CMSS1, CMTM7, CMTM8, CNOT10, CNOT9, CNPY4, CNTLN, CNTRL, CNTROB, COMMD4, COPS8, COQ10A, CPAP, CSE1L, CSTF1, CSTF2, CTCF, CTDSPL2, CTNNAL1, CTPS1, CUX1, CYTH2, DBF4, DBNDD2, DCAF16, DCAKD, DCLRE1C, DDB2, DDTL, DDX11, DEPDC1, DEPDC1B, DESI2, DGCR8, DHFR, DHRS4L2, DIAPH3, DIPK1A, DLG1, DLGAP5, DNA2, DNAJC9, DONSON, DPAGT1, DPM1, DSCC1, DSN1, DTL, DTNB, DTYMK, DYNC2I2, DYNLL2, DYNLT2B, E2F1, E2F2, E2F7, E2F8, EBP, ECT2, EED, EEF1AKMT2, EEFSEC, ELP5, EMC9, ENOSF1, ENTPD6, EPB41L2, EPOR, ERAP1, ERAP2, ERVH48-1, ESCO2, ESPL1, EXO1, EXOC6, EXOG, EXOSC6, EXOSC8, EXOSC9, EZH2, FABP5, FAF1, FAHD2A, FAM111A, FAM111B, FAM13A, FAM76B, FANCA, FANCD2, FANCG, FANCI, FANCL, FBLN2, FBXL5, FBXO5, FCGRT, FEN1, FH, FIGNL1, FIRRM, FKBP5, FOXJ2, FOXM1, FOXRED1, FZR1, G2E3, GAMT, GAR1, GBA1, GBP1, GGCT, GGH, GINS2, GINS3, GINS4, GLA, GLE1, GLRX5, GMNN, GMPPB, GMPS, GNB5, GNL1, GOT1, GPA33, GPANK1, GPN3, GRAP, GRAPL, GRN, GSPT1, GSS, GSTM1, GTF2A1, GTF3C5, GTPBP8, GTSE1, GUSB, H1-1, H1-5, H2AC11, H2AC12, H2AC13, H2AC14, H2AC15, H2AC16, H2AC17, H2AC20, H2AC21, H2AC4, H2AC8, H2BC11, H2BC13, H2BC14, H2BC15, H2BC18, H2BC3, H2BC9, H3C10, H3C14, H3C15, H3C2, H3C3, H3C7, H3C8, H4C1, H4C12, H4C16, H4C2, H4C4, H4C6, H4C8, HACD3, HACL2, HADH, HAT1, HAUS1, HAUS2, HAUS4, HAUS5, HAUS6, HAUS8, HCFC1R1, HDGF, HDGFL2, HEBP2, HELLS, HILPDA, HIRIP3, HJURP, HLTF, HMCES, HMGB3, HMGXB4, HMMR, HNRNPUL2, HOOK1, HPGD, HSD17B8, HSPA2, HYI, HYLS1, ICOS, ID1, IDH3A, IER3, IFI27L1, IFNGR2, IGF2BP3, IGFBP2, IL23A, IL6ST, INAFM1, INCENP, INF2, ING1, ING2, INIP, INTS4, INTS7, IPO5, ITGA6, ITGB3BP, ITPRID2, JADE1, JPT2, JUP, KATNBL1, KCNA3, KCTD18, KDM1A, KIAA0586, KIF11, KIF14, KIF15, KIF18A, KIF18B, KIF20A, KIF20B, KIF22, KIF23, KIF2C, KIF4A, KIFC1, KMT5A, KMT5C, KNL1, KNSTRN, KNTC1, KPNA2, LARP4, LDLR, LETM1, LIG1, LIMK2, LIN54, LMF2, LMNB1, LMNB2, LRR1, LRRC45, LRRC58, LRRN3, LYRM7, MACROD1, MAD2L1, MAD2L2, MAGOHB, MAL, MAP3K1, MAP3K20, MAP4K2, MAP4K4, MAST4, MASTL, MBD4, MBNL3, MCEE, MCM10, MCM2, MCM3, MCM4, MCM5, MCM6, MCM7, MCM8, MCMBP, MCUR1, MED13, MED29, MELK, METTL2A, METTL4, MFGE8, MGME1, MICB, MICU1, MID1IP1, MIS18A, MIS18BP1, MKI67, MKKS, MLH1, MLST8, MMAB, MMD, MMGT1, MMS22L, MND1, MORF4L2, MOV10, MPDU1, MPHOSPH9, MPP1, MRGBP, MRM2, MRPL35, MRPL39, MRPL48, MSH2, MSH3, MSH6, MTFR2, MTHFD1, MTHFD2, MTHFD2L, MTRFR, MUTYH, MXD3, MYBL2, MYCBP, MYEF2, MYL6B, MYO19, MZT1, N4BP2, NAA50, NAB2, NANS, NCAPD2, NCAPD3, NCAPG, NCAPG2, NCAPH, NCAPH2, NCKIPSD, NCOR2, NDC80, NEDD1, NEIL3, NEK2, NEMP1, NEMP2, NENF, NET1, NFATC2IP, NFYB, NIN, NIPSNAP3A, NNT, NPAT, NR2C2, NREP, NRF1, NRM, NSD2, NSMCE2, NTAN1, NTMT1, NUDT1, NUDT15, NUDT8, NUF2, NUP107, NUP155, NUP160, NUP188, NUP205, NUP35, NUP37, NUP50, NUP58, NUSAP1, NXPE3, ODF2, OIP5, ORC1, ORC3, ORC6, OXCT1, PABIR3, PAF1, PAFAH1B3, PAGR1, PAICS, PAK1, PAQR4, PARP16, PARP2, PARPBP, PAXBP1, PBK, PBRM1, PCBD2, PCK2, PCLAF, PCNA, PCNT, PDE3B, PDK1, PDLIM7, PDS5B, PDSS1, PDZD11, PEDS1, PGD, PGM2L1, PGP, PGRMC1, PHACTR4, PHC1, PHF19, PHF7, PHGDH, PI4KA, PIDD1, PIGX, PIMREG, PKMYT1, PKNOX1, PLCL2, PLEKHG2, PLK1, PLK4, PM20D2, PMM1, PMS1, POC1A, POLA1, POLA2, POLD1, POLD2, POLD3, POLE, POLH, POLQ, POP7, POT1, PPCDC, PPIF, PPP2R5D, PPP4R1, PPT1, PRADC1, PRC1, PRIM1, PRIM2, PRPF19, PRPS1, PRPS2, PRPSAP1, PRR11, PRR3, PRXL2B, PSAT1, PSMC3IP, PSMD10, PSMD14, PSMG1, PSRC1, PTP4A3, PTTG1, PUSL1, PXMP2, R3HDM1, RAB25, RAB3IP, RACGAP1, RAD1, RAD51AP1, RAD51C, RAD54L, RANBP3, RANGAP1, RBBP8, RBL1, RBM15, RBM15B, RBM23, RCAN3, RCC1, RCC2, RCCD1, RCOR1, RDM1, REC8, RECQL, RECQL4, REEP4, RETREG1, RFC2, RFC3, RFC4, RFC5, RFLNB, RFWD3, RFX2, RHNO1, RIF1, RIMKLB, RMI1, RMI2, RNASEH2A, RNF138, RNF144A, RNF168, RNF26, RPL39L, RPP30, RRM1, RRM2, RTKN2, RUMY1, RUMY2, RUMY3, RUSC1, RUVBL2, SAAL1, SAC3D1, SACK1D, SAMD1, SARNP, SASS6, SCAI, SCMH1, SCML1, SEH1L, SELENOI, SEPHS1, SERINC5, SERPINF1, SERTAD2, SFI1, SGK1, SGO1, SGO2, SH3GLB2, SHCBP1, SHMT1, SIAH1, SIGMAR1, SIN3A, SIRPG, SIT1, SKA1, SKA2, SKA3, SKP2, SLC16A1, SLC19A1, SLC25A1, SLC25A14, SLC29A1, SLC2A4RG, SLC35E3, SLC43A3, SLC44A1, SLC7A1, SLF1, SLFN11, SMARCA4, SMC2, SMC5, SMC6, SMCO4, SMPD4, SNIP1, SNN, SNRNP25, SNRNP48, SOD2, SPAG16, SPAG5, SPC24, SPC25, SPDL1, SPICE1, SPRTN, SPTSSA, SREBF1, SRGAP2, SRGAP2B, SRGAP2C, SRPK1, SSBP2, ST3GAL3, STAG3, STAT1, STIL, STK24, STK32C, STMN3, STOX1, STRBP, STRN, SUSD3, SUV39H1, SUV39H2, SUZ12, SVBP, SVIP, SYCE1L, SYNE2, TAB2, TACC3, TADA2A, TAF5, TASP1, TBC1D10B, TBL1X, TBL1XR1, TCEA3, TCF19, TCOF1, TDP1, TEDC1, TEX30, TFDP1, THAP3, THEMIS, THOC1, THOC5, THOC6, THOP1, TIFA, TIMELESS, TIMM10, TIMM21, TIPIN, TK1, TMEM106C, TMEM143, TMEM14A, TMEM14C, TMEM204, TMEM237, TMEM41B, TMEM97, TNPO3, TOB1, TOE1, TOMM70, TOP2A, TOPBP1, TPGS2, TPRKB, TPX2, TRABD2A, TRAF2, TRAIP, TRAPPC14, TRIM28, TRIM59, TRIM69, TRIOBP, TRIP13, TRMT10C, TROAP, TSLIG3B, TTF1, TTF2, TTK, TUBB2A, TUBD1, TUBG1, TYMS, UBALD2, UBAP2, UBE2C, UBE2Q1, UBE2S, UBE2T, UBIAD1, UBR7, UBXN11, UHRF1, UHRF2, UMPS, UQCC3, UQCRHL, USP1, USP37, USP39, USP5, VKORC1L1, VRK1, VRK3, WBP4, WDHD1, WDR5, WDR54, WDR6, WDR62, WDR76, WEE1, WRAP53, XPO1, XRCC1, YEATS4, ZC3H3, ZCCHC8, ZDHHC12, ZEB1, ZFAND4, ZFYVE19, ZGRF1, ZNF326, ZNF367, ZNF524, ZNF66, ZNF714, ZNF83, ZNF85, ZNF93, ZW10, ZWILCH, ZWINT
Column: EMS211310-supplement-Table_S1.xlsx-C4-Cycling_T

Genes (146): ACOX1, ACSL4, ADAM19, AHR, ALAS1, ANTXR2, ANXA5, ARHGAP5, ARL4A, ASPH, ATP1B1, BACE2, BATF, BCAR3, BCL3, BCOR, BIRC3, C1orf162, CACNB3, CAMK1, CAPG, CCDC86, CCNG2, CCR2, CD200R1, CD82, CD84, CENPV, CFAP36, CFH, CHCHD10, CHDH, CMPK2, CMTM8, COL9A2, CSGALNACT1, CTSZ, CYSLTR1, DAPK1, DENND6B, DOK4, DPP4, DUSP10, DUSP6, ECRG4, EGLN3, EPAS1, EPS8L2, FSTL4, GAB2, GADD45G, GAP43, GDPD5, GFI1, GNA15, GRINA, GRK5, HPGD, HPGDS, HSD17B4, IFNGR2, IL13, IL17RB, IL2RA, IL33R, IL9R, INPP4B, IRF2BPL, IRS2, JUP, KIF3A, KIT, KLF5, KRT1, LGALS12, LIF, LPCAT2, LSR, MAF, MAST4, MBOAT2, MBOAT7, MDFIC, MGAT5, MGLL, MMP25, MSI2, NAMPT, NDFIP2, NR4A3, NTRK1, PDE7B, PDLIM5, PHLDA1, PHTF2, PKIB, PKP2, PLAGL1, PPARG, PRNP, PSTPIP2, PTGDR2, PTGER2, PTPRN2, RAD50, RASGRP4, REC8, RENBP, RGS18, RHOBTB3, RNF130, RNF144A, ROGDI, S100P, SAMSN1, SCART1, SCN2A, SEL1L3, SEPTIN11, SH2B3, SLAMF1, SOCS2, SOCS3, SOS1, SPINT2, STAP1, STARD4, SVOPL, SWAP70, THEM4, THG1L, TIAM1, TIMP1, TMEM220, TMEM273, TNFRSF18, TNFSF10, TNFSF11, TNFSF14, TSPAN2, TSPO, TTN, TYMP, UBQLN4, WDR86, ZG16B
Column: EMS211310-supplement-Table_S1.xlsx-C4-ILC2

Genes (71): ABHD15, ADAM12, ADAM19, AFF3, AHR, ANKH, APP, ARHGAP10, ARL3, ATP10D, BLK, CA2, CAPG, CCR6, CD82, CDKN1A, CPNE7, CSF1, CXCR6, DAPK1, DPP4, ENPP1, FSD1, FYCO1, GGT1, GPR25, GPR35, IL17RE, IL23R, IL4I1, JAML, JMY, KIT, KLF4, KRT86, LDLRAD4, LST1, LZTFL1, MAEA, MAGED1, MAN1A1, MATN2, MGAT5, MPZL3, MVB12B, NFATC1, NR1D1, NRIP1, PERP, PHACTR2, PLXND1, PRNP, RARG, REC8, REEP3, RGS16, ROGDI, RORC, RUNX2, SCART1, SLAMF1, SLC16A3, SLC4A10, SPATS2L, STK24, SVIL, TIAM1, TNFSF13B, TOX2, TSPAN15, WDR86
Column: EMS211310-supplement-Table_S1.xlsx-C4-ILC3

Genes (180): ABCC1, ABHD15, ADAM12, AFF3, AHI1, AHR, ALDOC, AP1S1, APP, ARHGAP10, ARHGAP6, ARL3, ASB2, ATP1B1, ATP8B4, BCAS1, BIRC3, CA2, CAMK1, CBFA2T2, CCDC50, CCNG2, CCR6, CD81, CDK2AP1, CENPV, CEP170, CFH, CHKA, CIDEB, CLEC11A, CLOCK, COL4A4, COL9A2, COQ8A, CST3, CTSA, CTSH, CXCR5, DIAPH2, DOK4, DOK7, DTD1, EHBP1L1, ELAPOR1, ELK3, ELOVL6, EPS8L2, FAM174B, FASN, FES, FLNB, FRY, FSD1, FUCA2, FURIN, GALE, GDE1, GGT1, GNA15, GNPNAT1, GRAMD1B, GRAMD2B, GRN, GSN, HNRNPLL, HOOK1, HPN, HUNK, HYI, ICAM1, IFNGR2, IGFBP4, IGFBP7, IL17RE, IL1R1, IL23R, IL4I1, INPP1, IRF2BP2, ISOC1, JAG1, JAML, JMY, KCNQ5, KIT, KLF11, KRT81, KRT86, LAPTM4B, LIF, LPCAT4, LRRFIP2, LST1, LTA, LTC4S, LZTFL1, MAN1A1, MAP3K7, MARCKS, MATN2, MBOAT7, MDFIC, MPRIP, MVB12B, NCOA7, NDRG1, NET1, NFATC1, NIBAN1, NINJ1, NOMO2, NR1D1, NR1D2, NR4A3, NRIP1, ORAI3, PAPSS1, PCDH9, PDZK1, PECAM1, PEG10, PHF19, PHTF1, PHYH, PITPNM1, PLCG2, PLD6, PLPP1, POGLUT2, PPP1R9A, PRAM1, PRNP, PXMP2, RARG, RASD1, REEP3, REPIN1, RGS2, RIOX2, RORC, RRBP1, RUNX2, S100A13, SCN1B, SCRN1, SH3TC1, SLC16A3, SLC40A1, SLC4A10, SLCO2A1, SPART, SPATS2L, SPECC1, SPINK2, SPRY1, SRGAP3, SSBP2, TANC1, TCEAL4, TEX30, TIAM1, TIMP1, TMED8, TNF, TNFRSF18, TNFRSF4, TNFSF11, TNFSF13B, TOX2, TRAPPC5, TSPAN13, TSPAN4, TSPO, TTC7A, TTN, UBASH3B, UNC93B1, ZMIZ1, ZMIZ2
Column: EMS211310-supplement-Table_S1.xlsx-C4-ILCP

Genes (8): BLK, CCR6, CXCR6, IGFBP4, IL23R, PHACTR2, RORC, SLC4A10
Column: EMS211310-supplement-Table_S1.xlsx-C4-NKT1

Genes (9): COL6A2, CPNE2, CXCR3, DBN1, IGFBP2, IGFBP4, PDCD1, SIRPG, ZNF683
Column: EMS211310-supplement-Table_S1.xlsx-C4-NKT2

Genes (17): ADAM19, BLK, CAPG, CCR6, DPP4, GPR25, IL23A, IL23R, IL4I1, JAML, LST1, MGLL, NPDC1, RARG, RORC, SCART1, SLAMF1
Column: EMS211310-supplement-Table_S1.xlsx-C4-Th17

Genes (38): BCL2L11, BIRC3, CCR4, CD28, CD4, CD5, CD79A, CTLA4, DUSP4, EPHX2, FAS, FBLN7, FOXP3, GK, GPA33, HNRNPLL, HS3ST3B1, ICOS, IKZF4, IL2RA, LGALS9, NCF4, PELI1, PERP, PTMS, RGPD1, RGPD2, RTKN2, SESN3, SIRPG, SIT1, SLAMF1, SNX9, TBC1D4, TMEM154, TNFRSF4, TRAF1, TSPAN5
Column: EMS211310-supplement-Table_S1.xlsx-C4-Treg

Genes (70): ADORA2A, AEBP1, ANKRD36, APC, ARHGEF7, ARPP21, BCL7A, BCOR, CBFA2T3, CCR9, CD1A, CD1B, CD1C, CD1E, CD2AP, CD4, CD8B, CYP2U1, DAPK1, DNASE1, EDEM1, ELOVL4, EPHB6, ETV6, FOXK2, GALNT7, GNA15, GSE1, ITPR2, KCNA3, LDLRAD4, LETM1, MAFK, MAP1A, MCTP1, MED13L, MOB1B, MSI2, MTRFR, MZB1, NREP, PALM2AKAP2, PCSK5, PELI2, PIKFYVE, PITPNM2, PPP1R1C, PRKCG, PTCRA, PTK7, PTPRM, RAG1, RAG2, RANBP6, RASSF6, RORC, RPTOR, RRAGB, SCAI, SH3TC1, SLC29A1, SSBP2, TBC1D19, TBL2, THEMIS, TLE3, TNFRSF21, TSHR, VOPP1, ZNF518B
Column: EMS211310-supplement-Table_S1.xlsx-C4-Tαβ_Entry

Genes (653): ABCA6, ABCE1, ABCF3, ABHD6, ABI3, ACADS, ACAT1, ACOX3, ACP5, ACY1, ADAM19, ADAM8, ADAMTS6, ADGRG5, ADISSP, ADPRH, ADTRP, AEN, AFTPH, AGL, AGPAT3, AKNA, ALDH18A1, ALDH3A2, ALG2, ALKBH2, ALKBH6, AMPD3, ANAPC1, ANKRD26, ANXA7, AP1S3, APOBEC3C, APOBEC3F, APOBEC3G, ARF3, ARHGAP1, ARHGAP18, ARHGAP24, ARHGAP9, ARL4C, ARMCX6, ARPC4, ASCC3, ATG4C, ATIC, ATP1A1, ATP2A2, ATP6V1C2, BACC1, BATF, BCAR3, BCAT2, BCL2, BCL2A1, BCL2L11, BHLHE40, BID, BIK, BIN2, BLTP1, BLVRB, BMP2K, BOLA2, BOLA3, BOP1, BRI3BP, BRIX1, BSPRY, C12orf42, C1GALT1C1, C1orf50, CALU, CARM1, CASP1, CASP3, CBFA2T3, CCDC141, CCDC28B, CCDC47, CCDC86, CCDC88C, CCL22, CCL3, CCL3L1, CCL4, CCL4L2, CCND2, CCR10, CCR7, CD1C, CD1D, CD27, CD44, CD5, CD58, CD68, CD82, CDC42EP3, CDIP1, CDK4, CDKN2A, CEBPB, CENPH, CEPT1, CFAP97, CFLAR, CHD3, CHID1, CHKA, CHKB, CHMP4A, CHMP7, CINP, CISD1, CISD2, CKLF, CLEC17A, CLECL1, CMSS1, CMTM3, CNR2, COL9A2, COMMD1, COMMD10, COMTD1, COPRS, CR2, CREB3L2, CRYM, CRYZ, CTSC, CTSH, CTSZ, CTU2, CUL4B, CXCR5, CYBB, DALRD3, DCPS, DCTD, DEGS1, DENND1C, DENND5B, DERL1, DESI1, DHRS13, DHRS4, DIPK1A, DLD, DNPH1, DOHH, DOK2, DPH2, DPH5, DPH6, DPP3, DSE, DTNB, DUS2, DUSP23, DYRK4, EBI3, EBNA1BP2, ECE1, ECHDC2, ECPAS, EEF2K, EEIG1, EHD1, EHD4, EIF4G1, ELF4, ELK1, ELP3, EMC1, EML2, ENOSF1, ENTPD1, ENTR1, ERCC4, ERG28, ETF1, ETFB, ETV6, EVI2A, EXOSC4, EXOSC7, EYA3, FADD, FAM162A, FAM81A, FBXO4, FBXW8, FCRL2, FCRL5, FH, FKBP5, FLNA, FMNL3, FUNDC1, GBA1, GBF1, GCA, GCHFR, GCN1, GEN1, GGA1, GGCT, GLS, GLT8D1, GM2A, GMDS, GMFB, GMPPA, GNG8, GNL2, GNL3, GNPDA1, GNPTAB, GPATCH4, GPR65, GPX7, GRK3, GSTZ1, GTF2H5, HCST, HDAC3, HDAC9, HDHD5, HEATR5B, HILPDA, HMBS, HMOX2, HPS5, HSD17B4, HSD17B8, HSDL2, HSPBP1, HTT, HUWE1, ICAM1, ICMT, IFI27L2, IFI30, IFNGR1, IFNLR1, IFRD2, IGF2BP3, IGFLR1, IL10RA, IL21R, IL27RA, IL2RG, IL6R, ILRUN, IMMP2L, IMPACT, INPP5B, INSIG1, INTS9, IRF5, ISOC2, ITGAL, ITGB7, ITPK1, IVD, JADE2, JAK2, JAZF1, JOSD2, KAT2A, KATNA1, KBTBD8, KCNAB2, KCNN4, KDM2A, KLF13, KLF4, KLHL12, KNOP1, KPTN, KYNU, LACTB2, LARP4B, LASP1, LCK, LCMT1, LGMN, LILRB4, LMAN1, LONRF1, LPCAT1, LPIN1, LRRK2, LTA, LTBP3, MAP3K14, MAP3K8, MAPK13, MAPKAPK2, MATK, MCCC2, MCM2, MCM6, MCOLN2, MCRIP2, MDFIC, MDN1, MECR, MED23, METTL8, MIF4GD, MMAB, MOGS, MPDU1, MPEG1, MPHOSPH6, MPI, MRNIP, MRPL1, MRPL11, MRPL15, MRPL17, MRPL24, MRPL27, MRPL35, MRPS12, MRPS25, MRRF, MRTO4, MS4A6A, MSMO1, MTAP, MTERF4, MTFP1, MTHFD2, MTLN, MTX1, MVP, MYBBP1A, MYC, MYO1E, MYO3A, MYO5A, NAB2, NAGK, NAGPA, NAMPT, NANS, NAPSA, NBPF10, NCLN, NCOA1, NCOA7, NCOR2, NDFIP1, NDUFAF8, NEDD9, NENF, NET1, NFAT5, NFATC1, NFKB1, NFKB2, NFKBIE, NFKBIZ, NIBAN1, NICOL1, NIPSNAP1, NLE1, NME1, NOC3L, NOLC1, NOP16, NOP2, NOPCHAP1, NPIPB4, NPM3, NR4A3, NRG4, NT5DC1, NTHL1, NUDT14, NUDT2, NUDT4, NUFIP1, NUP205, NUP210, NUP37, NXPE3, OGT, OMA1, ORAI1, ORMDL2, OTUD5, P2RY14, PABPC4, PAGR1, PAICS, PAK1IP1, PAPSS1, PARN, PARVB, PASK, PAWR, PCBD1, PCCB, PCK2, PCNX1, PDCD11, PDCL3, PDLIM2, PDLIM7, PDPK1, PELI1, PELP1, PES1, PEX10, PFAS, PFKP, PHF19, PHLDB3, PHPT1, PHTF1, PIAS2, PKIG, PLAGL1, PLEK, PLEKHO1, PLGRKT, PLK3, PMM2, PMPCA, PNO1, PNOC, PNPLA6, POC1B, POGLUT1, POLD2, POLD3, POLR1C, POLR1E, POLR1F, POLR3E, POLR3K, PPCDC, PPM1M, PPP1R9B, PPP2R5A, PRDX4, PRKAR1B, PRKCD, PRKD3, PRMT2IP, PTGER4, PTGES2, PTPN12, PTPN22, PTPN7, PUM3, PYCR3, QDPR, QPCT, QTRT1, RAB11FIP1, RAB29, RAB30, RAB8B, RARA, RASA4, RASA4B, RASSF2, RASSF5, RBM47, RECQL5, RELB, RFTN1, RGCC, RGS1, RGS10, RHEX, RHOC, RHOF, RHPN1, RILPL2, RMND1, RNASE6, RNF121, RNF126, RPA1, RPIA, RPP25, RRAS2, RRBP1, RRP1, RRP15, RRP9, RSU1, RUNX3, S100A10, S100A11, S100A13, S100A4, S100A6, SAMSN1, SCO2, SCYL2, SDHAF3, SEC11C, SEC24D, SEH1L, SEL1L3, SEMA7A, SERPINB9, SESN3, SFI1, SFXN4, SGK1, SH2B2, SH3BP1, SH3YL1, SHISAL2A, SIGLEC10, SIGMAR1, SKAP1, SLAMF7, SLC1A4, SLC25A13, SLC25A19, SLC25A45, SLC29A1, SLC30A7, SLC35B2, SLC37A1, SLC5A6, SLC7A7, SLX9, SMIM30, SMS, SNAPC2, SNRNP25, SNX10, SNX11, SNX18, SNX25, SNX8, SNX9, SPATA20, SPOPL, SRD5A1, SREBF2, SRGN, SRM, ST14, ST3GAL2, STAMBPL1, STAP1, STAT1, STK38L, SUMF2, SUPT5H, SYNE2, TADA1, TANK, TARBP2, TBC1D8, TBC1D9, TBC1D9B, TBL2, TCIRG1, TCTN3, TENT5C, TESC, TESPA1, TFEB, TFRC, TGFB1, THEM4, TICAM1, TIMCC, TIMMDC1, TIPE1, TLR10, TMEM14A, TMEM154, TMEM35B, TMEM42, TNFRSF10A, TNFRSF13B, TNFRSF13C, TNFRSF18, TOLLIP, TOM1, TOP1MT, TOP6BL, TOR3A, TP53I11, TPTEP2-CSNK1E, TRADD, TRAF2, TRAF3, TRAP1, TRAPPC5, TRMT1, TRMT61A, TRUB2, TSEN15, TSR3, TTC31, TTN, TUBG1, TXLNA, TXLNG, TYK2, TYMP, TYW3, TZMP1, U2AF1L4, UGCG, UNG, UQCC2, UQCC5, UROS, UTP4, VARS1, VARS2, VOPP1, WAPL, WARS1, WASHC3, WDFY1, WDR4, WDR43, WDR75, WDR89, WNT10A, XPNPEP3, ZBTB17, ZC3H12A, ZCRB1, ZDHHC12, ZMYND11, ZNF480, ZNF490, ZNF589, ZNF593, ZNF688, ZNF7, ZNF827, ZNF880, ZNFX1, ZYX
Column: EMS211310-supplement-Table_S1.xlsx-C5-CD5_CCL22_mature_B

Paper: PMC7618435 (part 9 of 11)
